Source: Rummagene, which extracts columns of genes from supplementary tables. Genes are given as human symbols even where the study used another organism, and not in the table's order.

Genes (12): COL6A1, HPRT1, IGF1R, MINK1, NOTCH3, OLFML2A, PRDM1, RNF24, RREB1, SERPINB9, VEGFA, ZMYM4
Column: media-1.pdf-0-Gene
Caption: SV40 large T-antigen NLS sequence that was previously reported to manipulate AGO2 localization (13,47) (**Supplemental Figure 13**)

Paper: PMC10350042
